Paper: PMC11437149
Gene lists read by software from the paper's tables and supplementary files (Rummagene). Names were converted to human gene symbols, whatever the organism studied; row order is not kept.

Column: 41467_2024_52128_MOESM4_ESM.xlsx-Supple_Data2_SMC_CPG_list-Unnamed_1; 41467_2024_52128_MOESM4_ESM.xlsx-Supple_Data2_SMC_CPG_list-Unnamed_2; 41467_2024_52128_MOESM6_ESM.xlsx-Figure_4-Gene
Genes (31): TSC2, SBDS, POLE, MLH1, LZTR1, FAT1, NTHL1, FANCA, XPC, EXT2, NF2, MSH2, ERCC2, PMS2, NF1, BRCA2, AR, PRF1, ERBB4, PHOX2B, MUTYH, TSHR, TP53, PTCH1, ATM, RET, MAX, ERCC4, WRN, MSH6, BRIP1

Column: 41467_2024_52128_MOESM4_ESM.xlsx-Supple_Data3_TARGET_CPG_list-Unnamed_1; 41467_2024_52128_MOESM4_ESM.xlsx-Supple_Data3_TARGET_CPG_list-Unnamed_2
Genes (43): POLD1, LZTR1, TP63, TGFBR2, EXT2, POLE, FANCF, MLH1, TSHR, SUFU, AXIN2, PTCH1, NTHL1, NBN, TSC2, BRCA2, PRF1, CHEK2, CTNNA1, BLM, FLCN, PTPN13, PALB2, AR, ALK, FANCA, WRN, BRIP1, ERCC2, FANCE, BMPR1A, BRCA1, PMS2, SMAD4, FANCD2, TP53, MUTYH, MSH6, RET, HNF1A, SDHA, SDHB, BARD1

Column: 41467_2024_52128_MOESM4_ESM.xlsx-Supple_Data4_DDR_Gene_list-Supplementary_Data_4_List_of_Eighty_Core_Genes_Involved_in_DNA_Damage_Repair
Genes (79): PARP1, BLM, UBE2T, MLH1, BRCA1, MLH3, TOPBP1, RAD51, XRCC4, RAD52, APEX2, SLX1A, CHEK1, MGMT, MSH6, XRCC6, RAD50, ERCC4, POLL, BARD1, ATR, XRCC2, GEN1, XPC, NBN, EME1, ERCC6, TDG, UNG, PRKDC, XPA, ALKBH3, LIG4, MUS81, CHEK2, RBBP8, SHPRH, FANCD2, TOP3A, TDP1, ERCC5, ERCC1, PMS2, REV1, MSH2, FEN1, EXO1, BRCA2, FANCL, XRCC3, MDC1, CUL5, TREX1, REV3L, ATRIP, APEX1, ERCC2, PMS1, TP53BP1, POLE, PALB2, FANCA, POLN, POLB, POLE3, POLQ, FANCC, ATM, ALKBH2, MSH3, POLM, BRIP1, NHEJ1, FANCB, FANCI, XRCC5, RNMT, FANCM, MRE11
